Paper: PMC4458007
Gene lists read by software from the paper's tables and supplementary files (Rummagene). Names were converted to human gene symbols, whatever the organism studied; row order is not kept.

Column: 12859_2015_622_MOESM6_ESM.xls-MF_annotations_all_species-Symbol; 12859_2015_622_MOESM4_ESM.xls-Sheet1-Symbol; 12859_2015_622_MOESM3_ESM.xls-all_data-Symbol; 12859_2015_622_MOESM5_ESM.xls-SupplementalTableS4_BPannotatio-Symbol
Genes (14): NLGN1, CNTNAP1, DLG4, NLGN3, NRXN1, NRXN3, SHANK3, NLGN4X, NLGN4Y, NLGN2, CNTNAP2, NRXN2, SHANK1, SHANK2

Column: 12859_2015_622_MOESM2_ESM.xls-Sheet1-HGNC_symbol
Genes (11): NLGN4Y, SHANK3, NLGN4X, NLGN3, NLGN2, SHANK2, DLG4, CNTNAP2, NLGN1, SHANK1, CNTNAP1
